Paper: PMC4726519
Gene lists read by software from the paper's tables and supplementary files (Rummagene). Names were converted to human gene symbols, whatever the organism studied; row order is not kept.

Column: pgen.1005803.s004.xls-clump_all_250k_new_cm3_csv-Genes
Caption: replication probability > 0.8 (S2 Table). Similarly, the number for Crohn’s disease is 81 (**S3 Table**)  Gene loci implicated by SNPs with predicted replication probability > 0.8 for Putamen volume.The SNPs identified by CM3 at predicted replication probabilities > 0.8 were pruned at LD r2 < 0.1 keeping SNP having largest predicted replication probability in each LD block, and, clumped by 250kbp. Shaded rows indicate the genomic regions having SNP above genome wide significant threshold (5 x10-8). The locus number (Loci), leading SNPs (LeadingSNP), reference allele(A1), chromosome numbers (Chrnum), genomic position (Pos), predicted replication probability (Pred_Repl), p-values from the primary study (P), predicted replication probability excluding Bipolar disorder from the enrichment sources (Pred_Repl_noBIP) and closest genes in the region (Genes) are listed from left to right.(XLS)  Click here for additional data file
Genes (10): ASCC3 BCL2L1 CTAGE1 DCC DLG2 DSCAML1 HELZ HLCS NPIPB15 WNT3

Column: pgen.1005803.s003.xls-Wang_et_al_suppl_tableS2_csv-Genes
Caption: N = 10,050. We identified 11 independent regions with predicted replication probability > 0.8 (**S2 Table**)  Gene loci implicated by SNPs with predicted replication probability > 0.8 Crohn’s disease.The SNPs identified by CM3 at predicted replication probabilities > 0.8 were pruned at LD r2 < 0.1, keeping SNP having largest predicted replication probability in each LD block, and, clumped by 250kbp. Shaded rows indicate the genomic regions having SNP above genome wide significant threshold (5 x10-8). The locus number (Loci), leading SNPs (LeadingSNP), reference allele(A1), chromosome numbers (Chrnum), genomic position (Pos), predicted replication probability (Pred_Repl), p-values from the primary study (P), predicted replication probability excluding Bipolar disorder from the enrichment sources (Pred_Repl_noBIP) and closest genes in the region (Genes) are listed from left to right.(XLS)  Click here for additional data file
Genes (57): ATG16L1 BACH2 BRD1 CCL7 CCNY CD244 CDC42SE2 CDKAL1 CEBPA CEP43 CISD1 CPEB4 CSF2 DENND1B DNMT3A DPP6 EMSY GATA6 GPR65 GTF2H4 HORMAD2 ICOSLG IKZF1 IL10 INAVA IRGM JAK2 LACC1 LRRK2 MAMSTR MAPT NCKIPSD NDFIP1 NPIPB15 PDGFB PER3 PLCL1 PRDM1 PTPN2 PTPN22 PUS10 RFT1 RPL9 SBNO2 SLC50A1 SMAD3 SP140 THADA TMEM258 TNFSF18 TRIB1 UBE2J2 UBE2L3 USP25 ZMIZ1 ZNF365 ZNF875

Column: pgen.1005803.s002.xls-sheet1-Genes
Caption: having predicted replication probability ≥ 0.8, and 219 having predicted replication rate ≥ 0.9 (**S1 Table**)  Gene loci implicated by SNPs with predicted replication probability > 0.8 for Schizophrenia.The SNPs identified by CM3 at predicted replication probabilities > 0.8 were pruned at LD r2 < 0.1 (after removing SNPs in the xMHC region), keeping SNP having largest predicted replication probability in each LD block, and, clumped by 250kbp. Shaded rows indicate the genomic regions having SNP above genome wide significant threshold (5 x10-8). The locus number (Loci), leading SNPs (LeadingSNP), reference allele(A1), chromosome numbers (Chrnum), genomic position (Pos), predicted replication probability (Pred_Repl), p-values from the primary study (P), predicted replication probability excluding Bipolar disorder from the enrichment sources (Pred_Repl_noBIP) and closest genes in the region (Genes) are listed from left to right.(XLS)  Click here for additional data file
Genes (482): ABCB1 ACAN ACOT13 ACTN3 ACYP2 ADAMTSL3 ADCY9 ADGRV1 AGBL3 AIMP1 AKAP6 AKTIP ALG10B ALMS1 ALOX5AP ANKRD11 ANKRD45 ANKS1B ANO3 AP3B1 APC ARFGEF2 ARHGEF26 ARL4C ASAP1 ASCC3 ASGR1 ASPHD2 ATP2B2 BACH2 BCAR1 BCL11A BCL11B BICC1 BMAL1 BRINP1 BRINP2 BRINP3 BTAF1 BTRC C11orf87 C12orf42 C3orf49 C5orf15 CA8 CACNA1C CACNA2D2 CACNA2D4 CADM1 CALN1 CAND1 CARMIL1 CBY2 CCSER2 CD109 CDH11 CDH8 CDH9 CDK18 CDK5RAP2 CDV3 CETN3 CFAP126 CHRM2 CHRM3 CHRNA3 CIT CLCN3 CLINT1 CLK2 CLTA CLXN CNTLN CNTN2 CNTN4 CNTN5 CNTNAP2 CPEB1 CRCT1 CRYL1 CS CSMD1 CTBP1 CTNNA3 CTNND1 CTNND2 CUL3 CXXC5 CYP26B1 DACH1 DCC DCP1A DDB2 DGKI DGKZ DIP2C DLG2 DMTF1 DNAH17 DNAJA3 DNAJC11 DOP1A DOT1L DPP10 DPP4 DPYD DRD2 DRG1 DSC3 DST DUSP26 DYM E2F7 ECM1 EDN2 EEFSEC EFR3A EGFLAM EGLN3 ELAC2 ELAVL4 EMB ENOX1 EPC2 ERBB4 ERBIN ERICH1 ERICH3 ERLIN1 EVI5 EXOC4 EXOC6B EYA2 EYS FAM110B FAM135B FAM168B FAM184A FAM241A FANCL FDFT1 FECH FEZF1 FGFR1 FHIT FIGN FIRRM FOXN2 FOXO3 FOXP1 FURIN FUT8 FUT9 FXR1 GABBR2 GABRA2 GALNT17 GALNT2 GAS2L1 GATAD2B GBE1 GCFC2 GID4 GLG1 GLI3 GNAL GNG7 GORASP1 GPC6 GPM6A GRAMD1B GRB10 GRIA1 GRID1 GRIK2 GRIN2A GRIN2B GRM3 GRM7 GSPT1 HAT1 HCN1 HECW2 HELQ HEMK2 HMX2 HS3ST1 HS3ST5 HS6ST3 HSPA13 IFT172 IMMP2L INHBA INVS IRS2 ITIH5 ITPRIP IZUMO1 JARID2 JMJD1C JOSD1 JPH1 JRK KALRN KCNV1 KDM4C KHDRBS2 KIAA0040 KIAA0319L KIAA0513 KIF21B KIF5B KIFBP KIT KLF12 KLF6 KLHL29 KYAT1 LCORL LGSN LHFPL2 LIMA1 LIMCH1 LIN28B LIPC LIPK LMBRD1 LPCAT4 LRRC15 LRRC4C LRRTM4 LUC7L2 LUZP2 LY75 MACROD2 MAF MAGI2 MAN2A1 MAP9 MAU2 MDM4 MEF2C MEIOB METTL21A MGAT4C MGAT5 MINDY2 MKLN1 MMP14 MMP16 MMRN1 MOSMO MRTFA MSRA MSX2 MTR MTUS2 MYO16 NAALADL2 NARS2 NBEA NCOA6 NDFIP2 NDST3 NEGR1 NEMF NEUROD2 NKAIN2 NLGN1 NMRK1 NOL4 NOS1 NPC1L1 NPTX2 NRGN NRXN1 NTNG2 NUF2 NXPH1 OLFM4 OPCML OR1M1 OR8U8 ORC5 ORMDL3 OTOL1 OXCT1 OXR1 PACRG PAG1 PAK2 PAK6 PALLD PAM PBX1 PCBP3 PCDH15 PCDH7 PCDHA1 PCLO PCNX1 PCNX3 PDE4B PDE9A PEPD PEX2 PHACTR3 PIAS2 PIK3AP1 PIK3C2A PKD1L3 PLCH2 PLK2 PLXNA4 POU6F2 PPARGC1A PPP2R2B PRICKLE2 PRKCB PRKD1 PRKG1 PRORP PROX2 PRPSAP2 PRRG2 PSD3 PSMG1 PTBP3 PTCHD4 PTPRD PTPRR PYDC2 RAB11FIP2 RAB8B RALGAPA1 RALGAPA2 RALGPS2 RAP2B RASA3 RBFOX1 RBKS RBM26 RBMS3 RCBTB1 REEP1 RGS6 RHBDL3 RHOU RIMS1 RIT1 RNF180 ROBO1 ROR1 RORA RPS6KA2 RPTOR RRAGC RTN1 RUSC2 SAMD12 SAMD3 SATB2 SCLT1 SCNN1D SDK2 SEC16B SEMA6A SEMA6D SF3B1 SGCD SGCG SGCZ SHISA6 SIPA1L2 SIX4 SLC10A4 SLC12A8 SLC16A1 SLC23A2 SLC35F1 SLC39A8 SLC5A11 SLC9B2 SLCO6A1 SLITRK1 SMAP2 SNAP23 SNAP91 SND1 SNRPN SNX22 SNX24 SOBP SORCS3 SOX5 SP4 SPATS2L SPECC1 SPHKAP SPMAP2 SPPL3 SPTBN1 SPTSSB SRPK2 STAG1 STARD7 STK31 STK4 STON2 STPG2 SUDS3 SYNCRIP SYNE1 SYNGAP1 SYT13 SYT6 TAPT1 TBC1D19 TBC1D5 THRB TLCD4 TLE3 TMC1 TMTC1 TMX1 TNFRSF11B TNFSF8 TNRC6B TRAF3IP2 TRANK1 TRAPPC3 TRIO TRIP12 TRPM6 TSEN2 TSNARE1 TSPAN2 TTC7B TUBGCP4 UBE2Z UFM1 ULBP3 UNC13C UNC5CL UNC79 USP10 USP31 UTP4 VPS13C VPS45 VRK2 VWC2 VWF WBP2NL XPR1 XYLB XYLT1 YWHAE ZBED4 ZBTB20 ZBTB7B ZCCHC14 ZCCHC17 ZDHHC2 ZDHHC20 ZDHHC8 ZEB2 ZFAND2B ZFHX3 ZNF318 ZNF365 ZNF521 ZNF536 ZNF664 ZNF708 ZNF710 ZNF727 ZNF804A ZNF823 ZNF835 ZNRF3 ZSWIM6
